Source: Rummagene, which extracts columns of genes from supplementary tables. Genes are given as human symbols even where the study used another organism, and not in the table's order.

Genes (7): PIEZO1, CREB1, MAPK8, STAT3, VEGFA, NGF, GAPDH
Column: v319.xml-Table_1-Primers

Paper: PMC10872291
